Paper: PMC12183978
Gene lists read by software from the paper's tables and supplementary files (Rummagene). Names were converted to human gene symbols, whatever the organism studied; row order is not kept.

Column: mmc8.xlsx-Sheet1-Table_S2_Differential_expression_analysis_between_Alzheimer_s_disease_AD_and_control_samples
Genes (2077): AASDHPPT, ABCA1, ABCB7, ABCC12, ABLIM2, ACACB, ACADVL, ACO2, ACOT13, ACP1, ACP4, ACSBG1, ACSF2, ACSL3, ACSS1, ACTA2, ACTB, ACTL6B, ACTN1, ACTN2, ACTN4, ACTR10, ACTR6, ACTRT1, ADA, ADAM23, ADAMTS1, ADAMTS9, ADARB2, ADCY1, ADCY4, ADCYAP1, ADGRB2, ADGRB3, ADGRL1, ADIPOR2, ADIRF, ADO, ADORA2A, AEBP1, AFF2, AGK, AGO2, AHNAK, AIF1L, AIFM3, AIG1, AK1, AKAP11, AKAP6, AKIRIN2, AKR1C3, ALDH1L1, ALDH5A1, ALDOA, ALPP, AMN1, AMPH, AMT, ANAPC13, ANAPC16, ANGPT1, ANGPT2, ANKDD1A, ANKMY2, ANKRA2, ANKRD18A, ANKRD29, ANKRD34A, ANKRD35, ANKRD36B, ANKRD40, ANKRD46, ANLN, ANO3, ANTXR2, AP2A1, AP2M1, AP2S1, AP3B2, APBA2, APEX1, APLN, APLNR, APLP1, APLP2, APMAP, APOC1, APOLD1, APOO, APPBP2, ARAP1, ARAP3, ARF3, ARF4, ARF5, ARHGAP20, ARHGAP22, ARHGAP32, ARHGAP4, ARHGDIG, ARHGEF10, ARHGEF3, ARHGEF6, ARHGEF9, ARID4B, ARL1, ARL2, ARL6IP1, ARLN, ARMCX1, ARMCX5, ARRDC4, ARV1, ARX, ASAP3, ASCC2, ASCL1, ASF1A, ASIC2, ASNS, ASNSD1, ATAD1, ATG12, ATG16L2, ATL1, ATP13A1, ATP1A1, ATP1A3, ATP1B1, ATP1B2, ATP2A2, ATP2B1, ATP2B2, ATP2B3, ATP5F1A, ATP5F1B, ATP5F1C, ATP5F1D, ATP5MG, ATP5MJ, ATP5PB, ATP5PF, ATP5PO, ATP6AP2, ATP6V0C, ATP6V1B2, ATP6V1D, ATP6V1E1, ATP6V1G2, ATP6V1H, ATRNL1, ATXN10, ATXN3, AUH, AUP1, AXL, AZIN1, B3GLCT, B4GALT4, B4GALT5, B4GALT6, B4GAT1, BAG3, BANP, BAP1, BASP1, BAZ2B, BBS4, BBX, BCAS1, BCL6, BCL6B, BEND6, BEX1, BEX2, BEX4, BEX5, BGN, BHLHE22, BLZF1, BMERB1, BMP7, BMP8B, BMPER, BMPR2, BNIP3, BNIP3L, BORCS7, BRAT1, BRD2, BRF2, BRINP1, BRINP2, BRPF1, BRSK2, BSDC1, BSG, BSN, BST2, BTBD10, BTBD2, BTBD8, BUD23, BZW2, C11orf87, C11orf96, C12orf76, C14orf93, C17orf58, C19orf18, C1QBP, C1QL3, C1orf162, C1orf198, C2orf80, C2orf92, C5orf22, C6orf120, C7, CA10, CA11, CAB39, CACNA2D3, CACNG3, CADM2, CADM4, CADPS, CADPS2, CALD1, CALM2, CALM3, CALY, CAMK1, CAMK1G, CAMTA1, CAND1, CAP2, CAPNS1, CAPRIN2, CAPS, CARD9, CARHSP1, CARM1, CARS1, CARTPT, CASC3, CAVIN1, CBLB, CBLN2, CBLN4, CBS, CCBE1, CCDC102A, CCDC125, CCDC184, CCDC85A, CCDC9B, CCK, CCKBR, CCL2, CCL8, CCN2, CCND1, CCND3, CCNH, CCP110, CCSER2, CCT8, CD14, CD151, CD163, CD44, CD47, CD63, CD68, CD82, CD83, CDC40, CDC42BPA, CDH10, CDH13, CDH8, CDIP1, CDK10, CDK14, CDK19, CDK2AP1, CDK5R1, CDK6, CDK9, CDKN1A, CDKN2AIP, CDO1, CDR2L, CEBPB, CEBPD, CEND1, CENPB, CENPT, CEP15, CEP164, CEP290, CEP295, CEP41, CERCAM, CERS1, CERS2, CERS6, CETN3, CFAP410, CFAP418, CFAP68, CFLAR, CGN, CGNL1, CHCHD10, CHCHD2, CHCHD6, CHD7, CHD8, CHDH, CHGA, CHGB, CHL1, CHMP1B, CHN1, CHP1, CHRM1, CHRM3, CHST12, CHST6, CIAO1, CIB2, CIRBP, CISD1, CITED2, CKMT1A, CKMT1B, CLASP2, CLCA4, CLCN7, CLDN5, CLDND1, CLDND2, CLIP4, CLK3, CLN8, CLOCK, CLPTM1, CLSTN1, CLTA, CLTB, CLTC, CMAS, CMSS1, CMTR1, CNIH1, CNKSR1, CNKSR3, CNN3, CNNM3, CNOT9, CNP, CNTN1, CNTN2, CNTN3, COA1, COBL, COBLL1, COL16A1, COL24A1, COL5A2, COL6A1, COL7A1, COLEC12, COLGALT1, COMMD10, COPG1, COPS3, COPS4, COPS5, COPS8, CORO1A, CORO1C, COX19, COX5A, COX6B1, COX6C, COX7A2, COX7A2L, COXFA4, CPE, CPLX1, CPNE4, CPNE9, CPSF1, CRACDL, CREG1, CREG2, CRH, CRIP1, CRISPLD2, CRTC3, CRYAB, CRYM, CS, CSAD, CSF1R, CSF2RA, CSK, CSRNP1, CSRNP2, CSRP1, CTDSPL, CTSH, CUL2, CUL5, CX3CR1, CXCL16, CXCL17, CXXC1, CYB5R2, CYGB, CYP26B1, CYP27A1, CYP2C8, CYP4X1, CYRIB, DAAM2, DAB2, DACH2, DAPK1, DBI, DCAF6, DCLK1, DCLRE1C, DCXR, DDAH2, DDIT4, DDIT4L, DDT, DDX1, DDX24, DDX25, DDX27, DDX39A, DENND4C, DENND5A, DEPP1, DFFA, DGCR6L, DHCR24, DHRS11, DHRS3, DHRS7, DHX34, DHX36, DIO2, DIRAS1, DIRAS2, DLD, DLGAP2, DLX1, DMC1, DMTN, DMWD, DMXL2, DNAJA2, DNAJB9, DNAJC12, DNAJC27, DNALI1, DNER, DNM1L, DNM3, DOCK1, DOCK3, DOCK6, DOK6, DPM1, DPP10, DPYSL3, DPYSL5, DSEL, DTD1, DTWD2, DUSP1, DUSP23, DYNC1H1, DYNC1I1, DYNLL1, DYNLT2B, DYNLT3, EAF1, EBNA1BP2, ECHDC2, EDN1, EEF2K, EEIG2, EFEMP2, EFHD1, EGR1, EGR3, EHD1, EHD2, EHD3, EID2, EIF1B, EIF2AK4, EIF2B5, EIF4A2, EIF4E3, ELAVL2, ELAVL4, ELF1, ELK1, ELMOD1, ELOVL4, EMC4, EMC7, EML3, EMP1, EMX2, ENAH, ENC1, ENHO, ENKD1, ENO2, ENOPH1, ENPP4, ENPP5, ENTREP1, ENY2, EPB41L3, EPHA4, EPHX1, EPHX4, EPM2AIP1, EPS15, ERC2, ERH, ERICH3, ERLEC1, ERMN, ETNPPL, ETS1, ETV6, EVI5, EXTL2, EZR, F8A1, FAAP20, FABP3, FAM107A, FAM107B, FAM162A, FAM167A, FAM174A, FAM181B, FAM216A, FAM220A, FAM229B, FAM234B, FAM241B, FAM3A, FAM3C, FAM43A, FAM50B, FAM53C, FANCB, FANCE, FAT1, FAXC, FBL, FBXL16, FBXL2, FBXL7, FBXO2, FBXO3, FBXO34, FBXO41, FBXW4, FCGBP, FCRLB, FCSK, FERRY3, FES, FEZ2, FGD3, FGF12, FGFRL1, FGR, FH, FHIP1B, FHOD3, FIG4, FKBP1A, FKBP1B, FKBP5, FLNC, FMN2, FMNL2, FOS, FOXC1, FOXD1, FOXJ1, FOXJ2, FOXO1, FOXO4, FOXQ1, FRMPD4, FRZB, FSTL3, FSTL5, FTO, FXYD5, FXYD6, FYCO1, FZD3, FZD9, G3BP2, GABARAPL1, GABARAPL2, GABBR1, GABBR2, GABRA1, GABRA2, GABRA5, GABRD, GABRG2, GAD1, GAD2, GADD45B, GADD45G, GAL3ST4, GALNT15, GALNTL5, GAREM2, GARRE1, GAS2L3, GATAD2A, GATAD2B, GATD1, GCA, GCN1, GDAP1, GDAP1L1, GDF10, GDF11, GDPD3, GEM, GET1, GFAP, GGA2, GGCT, GIMAP8, GJA4, GJC2, GLCE, GLIPR2, GLO1, GLRA2, GLRB, GLRX, GMEB2, GMPR, GNAO1, GNAQ, GNG10, GNG2, GNG3, GOLGA6L6, GOLGA8B, GOLIM4, GOLT1B, GOPC, GOT1, GOT2, GPC5, GPER1, GPI, GPM6A, GPN1, GPR137C, GPR22, GPR37L1, GPR4, GPR88, GPRASP1, GPRASP3, GPRC5B, GPRIN1, GPT, GPT2, GRAMD1A, GRIA2, GRIN2C, GRIN3A, GRINA, GRK2, GRM1, GRP, GRPEL2, GSDMB, GSDMD, GSE1, GSK3B, GSKIP, GSPT2, GSTM3, GTF2H3, GUCD1, H2AC20, H2AZ1, H3-3B, HAUS2, HAUS7, HAVCR2, HBP1, HDAC1, HEATR5B, HECTD1, HECTD4, HELZ2, HENMT1, HERC1, HERC3, HERC5, HERC6, HES6, HEY2, HEYL, HHATL, HHIP, HINT1, HIP1R, HIPK2, HIRIP3, HLA-DMA, HLA-DMB, HLA-E, HLF, HMBOX1, HMGCLL1, HMGCS1, HNRNPA0, HOMER1, HOMER3, HOPX, HOXA6, HPCA, HPCAL4, HPF1, HPRT1, HS3ST2, HSD17B1, HSD17B12, HSD17B7, HSP90AB1, HSPA1A, HSPB1, HSPB2, HSPB3, HSPB8, HSPH1, IBA57, ICAM2, ICAM5, ID3, ID4, IDS, IER3, IER3IP1, IFI27L2, IFIT1, IFITM1, IFITM2, IFT74, IGDCC3, IGF2BP2, IGFBP5, IGSF8, IKZF4, IL17RB, IL4R, IMP3, INA, INHBB, INPP5D, INPPL1, INSM2, INTS1, INTS13, INTS9, IPO5, IQCN, IQSEC2, IRAK2, IRF1, IRX3, ISCA1, ISCU, ISG20, IST1, ISYNA1, ITFG1, ITGA10, ITGA5, ITGA7, ITGA8, ITGB1, ITGB2, ITGB5, ITM2B, ITPKB, ITPR1, ITPR3, ITPRID2, ITPRIP, ITPRIPL2, ITSN1, JADE1, JAG1, JAZF1, JDP2, JKAMP, JMJD8, JPT1, KANK2, KAT2A, KATNIP, KBTBD6, KCNB2, KCND2, KCNF1, KCNIP4, KCNJ10, KCNJ16, KCNJ8, KCNK1, KCNK12, KCNQ3, KCNV1, KCTD13, KCTD7, KCTD8, KDM5A, KHDRBS1, KHDRBS3, KHNYN, KHSRP, KIAA0513, KIAA1549L, KIAA1958, KIDINS220, KIF13B, KIF21A, KIF5A, KIF5B, KIFAP3, KIFBP, KLC1, KLF15, KLF2, KLHDC9, KLHL35, KLHL42, KLHL9, KLK6, KLKB1, KPNA1, KPNA3, KPNB1, KRAS, KRCC1, KRT222, KRTCAP2, KYAT3, L1CAM, LACC1, LAMA5, LAMC1, LAMP5, LANCL1, LANCL2, LAPTM4B, LAPTM5, LARGE1, LAS1L, LCAT, LCMT1, LCP1, LDB2, LDHA, LDHB, LDLR, LDLRAD4, LDOC1, LEF1, LEMD2, LENG8, LEP, LETMD1, LHPP, LIAT1, LILRA2, LILRB3, LIME1, LIMS2, LIN52, LIN7B, LINGO1, LLGL1, LMBR1, LMBRD1, LMNB2, LMO4, LMOD3, LOC728392, LONRF2, LPAR1, LPAR4, LPP, LRATD2, LRCH4, LRFN2, LRFN5, LRP10, LRP11, LRP3, LRP4, LRP5, LRRC14, LRRC32, LRRC3B, LRRC49, LRRC7, LRRC8B, LRRN3, LRRTM1, LSAMP, LSM11, LSM14A, LTBR, LTN1, LY6E, LYL1, LYPD1, LYPD3, LZIC, LZTFL1, LZTS3, MACF1, MAGEE1, MAGI2, MAIP1, MAK16, MAL2, MALSU1, MAP1A, MAP1B, MAP1S, MAP2K1, MAP2K4, MAP3K11, MAP3K5, MAP3K6, MAP4K4, MAP4K5, MAPK6, MAPK9, MAPKAPK3, MAPRE3, MAT2A, MATK, MBD4, MBLAC2, MBNL2, MCF2, MCL1, MCM7, MDH2, ME1, MECP2, MEF2C, MEGF10, MET, METAP1, METTL16, METTL2B, MFF, MFGE8, MFNG, MFSD11, MFSD6, MGAT1, MGRN1, MGST3, MICAL2, MICOS13, MID1IP1, MIDN, MIF4GD, MINDY1, MINDY3, MKNK2, MLF2, MLIP, MLLT6, MLXIPL, MMADHC, MMD, MOAP1, MOB3A, MOBP, MORF4L2, MOXD1, MPC2, MPP1, MRAP2, MRGBP, MRPL1, MRPL15, MRPL2, MRPL21, MRPL3, MRPL52, MRPS16, MRPS27, MRPS30, MRTFB, MSMO1, MSN, MSRB1, MT1A, MT1E, MT1F, MT1G, MT1H, MT1M, MT1X, MT2A, MT3, MTF2, MTMR10, MTMR11, MTMR6, MTMR7, MTMR9, MTX2, MUC1, MUTYH, MVB12A, MXD4, MYBPC1, MYBPH, MYH10, MYO10, MYO18A, MYO9B, MYOM1, MYOT, MYT1L, MZT1, NACC2, NAP1L2, NAP1L3, NAP1L5, NAPB, NAPEPLD, NAPRT, NASP, NAT9, NBEA, NBEAL2, NBPF10, NCALD, NCAM2, NCAPD2, NCDN, NCEH1, NCKAP1, NCKAP1L, NCOA7, NDE1, NDEL1, NDFIP1, NDFIP2, NDN, NDRG1, NDRG3, NDUFA1, NDUFA12, NDUFAB1, NDUFB3, NDUFB5, NDUFB6, NDUFS4, NDUFV1, NDUFV2, NECAB1, NECAB2, NECAP1, NECAP2, NEFH, NEFM, NEGR1, NEK6, NEK7, NEK8, NELL1, NELL2, NENF, NES, NETO2, NEU4, NEUROD6, NFIA, NFIB, NFKB1, NFKBIA, NFKBIZ, NFU1, NGB, NGRN, NHERF1, NIBAN2, NIF3L1, NINJ1, NKIRAS1, NKX2-2, NKX6-2, NLK, NLRP8, NME1, NME3, NME5, NMNAT2, NNT, NOA1, NOL12, NOL4, NOMO1, NOP14, NOS1AP, NOS3, NOTCH1, NOTCH4, NPDC1, NPM2, NPTN, NPTX1, NPTX2, NPTXR, NPY, NR1H3, NR2F1, NRCAM, NRDE2, NREP, NRGN, NRN1, NRXN1, NSF, NSG1, NSG2, NSMF, NSRP1, NT5C, NT5DC3, NTNG1, NTPCR, NUAK1, NUBPL, NUDT11, NUDT16, NUDT21, NUPR1, NXNL1, NXPH1, OAT, OCIAD2, ODAD3, OGDHL, OLFM1, OLFM2, OLFM3, OLFM4, OLIG1, OLIG2, OMG, OPA1, OPN3, OPRK1, OR52N2, OSBPL10, OSBPL2, OSBPL8, OSTF1, OXCT1, OXR1, P2RX7, P2RY12, P3H2, P3H4, PABPC1L, PABPC1L2A, PACS1, PACSIN1, PACSIN3, PAFAH1B1, PAK1, PAK2, PAK5, PALD1, PALLD, PAM, PAN2, PAPLN, PAPOLA, PAPSS1, PAQR7, PAQR8, PARM1, PARP14, PARVG, PBXIP1, PCDH17, PCDH19, PCDH20, PCDHB9, PCED1A, PCF11, PCLO, PCMT1, PCP4, PCSK1, PCSK1N, PCSK2, PCYOX1, PCYOX1L, PDCD4, PDCD6, PDE1A, PDE1B, PDGFRB, PDHB, PDHX, PDK4, PDP1, PDPR, PEX11B, PEX6, PFDN1, PFDN4, PFKFB3, PFKFB4, PFKM, PFN2, PGAM1, PGAM4, PGAP1, PGAP4, PGBD5, PGRMC1, PHF21A, PHF24, PHGDH, PHKA2, PHLDB1, PHLPP2, PHYHD1, PI16, PI4KB, PIANP, PIAS4, PICK1, PID1, PIDD1, PIEZO1, PIEZO2, PIGQ, PIGU, PIGX, PIGZ, PIK3CB, PIK3R2, PIP4K2A, PIP4P2, PIRT, PITHD1, PITPNB, PJA2, PKIA, PKM, PKN2, PKNOX2, PLA1A, PLA2G2D, PLAAT4, PLCB1, PLCD3, PLCE1, PLCG1, PLCL2, PLCXD3, PLEKHA4, PLEKHA5, PLEKHB1, PLEKHG3, PLEKHH3, PLEKHM2, PLEKHO1, PLEKHO2, PLIN3, PLIN4, PLIN5, PLK2, PLK5, PLOD1, PLP1, PLPBP, PLPPR4, PLXDC2, PLXNA3, PLXNB1, PLXNB3, PLXND1, PMPCA, PMPCB, PNMA1, PNMA2, PNMA3, PNMA6A, PNMA8A, PNMA8B, PNPLA2, PODN, POGK, POLN, POLR1G, POLR2B, POLR2H, POLR3H, POMGNT1, POP7, POU2F1, POU3F2, PPA1, PPCS, PPDPF, PPFIBP2, PPIA, PPM1F, PPM1H, PPP1R14A, PPP1R15A, PPP1R16A, PPP1R16B, PPP1R1A, PPP1R2, PPP1R3C, PPP2CA, PPP3CA, PPP3CB, PPP3R1, PPP4C, PPP4R1, PPP6R3, PPT1, PRC1, PRDX2, PRDX3, PRDX6, PREP, PREPL, PREX1, PRKAR1B, PRKCB, PRKCE, PRKCG, PRKD1, PRKX, PRMT2, PRMT6, PRNP, PROM2, PRPS1, PRR14, PRRC2A, PRRG2, PRRT1, PRRT2, PRSS53, PSD2, PSD4, PSENEN, PSMA3, PSMA5, PSMC2, PSMD1, PSMD10, PSMD12, PSMD14, PSMD6, PSMG1, PTAR1, PTBP1, PTDSS1, PTDSS2, PTGR2, PTH1R, PTH2R, PTMA, PTMS, PTP4A2, PTPRD, PTPRN, PTPRN2, PTPRO, PTPRT, PTPRU, PTS, PTTG1IP, PWWP3B, PXYLP1, PYROXD2, QDPR, QNG1, QPCT, QPRT, R3HDM1, RAB11FIP2, RAB11FIP3, RAB11FIP4, RAB12, RAB13, RAB15, RAB18, RAB22A, RAB2A, RAB31, RAB3GAP2, RAB5A, RAB6A, RAB6B, RAD54L2, RAF1, RAI14, RALB, RALGAPA1, RALGDS, RALYL, RAMP1, RAN, RANBP1, RANBP3L, RAP1GDS1, RAP2A, RAPGEF3, RAPGEF4, RAPGEF5, RARRES2, RASAL3, RASD1, RASGRP1, RASGRP3, RASL11B, RASL12, RASSF2, RASSF4, RAX2, RBFOX1, RBM14, RBM6, RCAN2, RCC2, RCN2, REEP1, REEP5, RELCH, RERG, RETREG1, RFTN2, RGL2, RGL3, RGMA, RGS1, RGS11, RGS4, RGS6, RGS7, RGS7BP, RHBDF1, RHBDF2, RHBDL2, RHOC, RHOJ, RHOQ, RHOU, RHPN2, RIMBP2, RIN2, RING1, RINL, RIPOR3, RNASET2, RND2, RNF114, RNF130, RNF144A, RNF175, RNF19B, RNF227, RNMT, ROBO3, ROM1, RP9, RPA3, RPH3A, RPN2, RPRML, RPS16, RPS6KL1, RPS9, RRAGA, RRAGB, RRBP1, RSPO2, RTCA, RTL8C, RTN1, RTN3, RTN4, RUNDC1, RUNDC3A, RWDD2A, RXRA, S100A10, S100A6, S1PR3, S1PR5, SACS, SALL2, SAP25, SAP30L, SARAF, SART1, SASH1, SATB2, SC5D, SCAF1, SCAMP5, SCARA3, SCG2, SCG3, SCG5, SCN2B, SCN3B, SCNN1D, SCOC, SCRG1, SCUBE2, SDCCAG8, SDHA, SDHB, SEC23B, SEC61A1, SEC61A2, SEC61G, SECISBP2L, SEH1L, SELENOF, SEMA4F, SEMA6A, SERBP1, SERINC1, SERPINA3, SERPINB6, SERPINI1, SERTAD1, SERTM1, SETDB2, SETX, SEZ6L2, SF3A3, SFMBT2, SFXN5, SGCA, SGIP1, SH2D5, SH3GL2, SH3PXD2A, SHMT2, SHPK, SIK1, SIPA1, SIPA1L3, SIX5, SKIC8, SLBP, SLC12A5, SLC12A9, SLC15A3, SLC16A14, SLC16A2, SLC16A3, SLC16A9, SLC17A6, SLC18B1, SLC1A1, SLC1A2, SLC20A1, SLC25A12, SLC25A18, SLC25A29, SLC25A34, SLC25A39, SLC25A4, SLC25A46, SLC27A1, SLC2A1, SLC30A3, SLC30A9, SLC35A1, SLC35G2, SLC38A2, SLC39A1, SLC39A10, SLC44A1, SLC44A2, SLC45A3, SLC4A11, SLC4A1AP, SLC5A11, SLC5A3, SLC6A1, SLC6A12, SLC6A17, SLC75A1, SLC7A2, SLC7A5, SLC8A2, SLC8B1, SLC9A6, SLCO2B1, SLCO3A1, SLCO4A1, SLF1, SLIRP, SLITRK1, SLITRK4, SLITRK5, SLX4IP, SMAD6, SMAD9, SMAP2, SMARCC1, SMG5, SMIM14, SMIM43, SMN1, SMO, SMOX, SMS, SMYD2, SMYD3, SNAP25, SNAP91, SNAPC1, SNCA, SNCB, SNORC, SNRNP27, SNX10, SNX22, SOSTDC1, SOWAHA, SOWAHC, SOX13, SOX18, SOX8, SOX9, SP1, SPACA6, SPAG9, SPARCL1, SPART, SPATA13, SPCS1, SPECC1L, SPEN, SPHKAP, SPINT2, SPNS1, SPOCK1, SPOUT1, SPP1, SPR, SPRYD7, SPTBN1, SRD5A3, SRGAP1, SRPRA, SRRM2, SRSF12, SRSF2, SRSF7, SRSF8, SSBP1, SSBP3, SST, SSTR2, SSX2IP, ST6GALNAC5, STAC2, STAG1, STAM, STAMBPL1, STARD3, STARD3NL, STARD8, STAT4, STAT5A, STEAP2, STH, STK3, STK36, STK38, STK40, STMN2, STMN3, STMN4, STRIP2, STX1A, STXBP1, STXBP5, STXBP5L, SUB1, SUCLA2, SUCLG1, SULT4A1, SUMO3, SUN2, SUPT6H, SUSD1, SV2B, SVOP, SYAP1, SYBU, SYDE1, SYN1, SYN2, SYNGR2, SYNGR3, SYNJ2, SYNJ2BP, SYNPR, SYP, SYT1, SYT13, SYT17, SYT4, SYTL4, TADA1, TAF13, TAF6L, TAFA2, TAGLN, TAGLN3, TAMM41, TANC2, TAP1, TARBP1, TBC1D10B, TBC1D32, TBC1D7, TBC1D9, TBCA, TBL1X, TBPL1, TBR1, TBX2, TCAP, TCEA1, TCEA3, TCEAL1, TCEAL2, TCEAL6, TCEAL7, TCEAL9, TCF12, TCF3, TCL1B, TDRD1, TEAD2, TENT4B, TENT5A, TERF2, TERF2IP, TF, TGFB1I1, TGFB3, TGFBI, THAP10, THBS2, THBS3, THEMIS, THNSL1, THOC2, THOC7, THY1, THYN1, TIMM22, TIMM23, TIMP1, TIPE1, TIPRL, TJAP1, TJP1, TLE1, TLE2, TLN2, TLR5, TM2D2, TM2D3, TM7SF2, TM9SF2, TMBIM1, TMC6, TMED1, TMED5, TMED7, TMEM106B, TMEM115, TMEM119, TMEM120A, TMEM126A, TMEM130, TMEM132D, TMEM145, TMEM14A, TMEM150A, TMEM156, TMEM158, TMEM163, TMEM175, TMEM178A, TMEM200A, TMEM209, TMEM216, TMEM219, TMEM35A, TMEM44, TMEM79, TMEM91, TMOD1, TMPRSS5, TMT1B, TMX3, TNFRSF10C, TNFRSF1A, TNFRSF1B, TNFRSF21, TNFSF14, TNIP1, TNS3, TOB1, TOB2, TOGARAM2, TOMM20, TOMM70, TOP3B, TOR1A, TOX, TP53BP1, TP53I13, TP53INP1, TPCN2, TPGS2, TPI1, TPM1, TPM2, TPPP, TPRA1, TPRN, TRABD, TRAK2, TRAPPC11, TRIB2, TRIM37, TRIM51, TRIM56, TRIM59, TRIML1, TRIP10, TRIP6, TRMT1, TRMT10C, TSC22D1, TSC22D2, TSPAN13, TSPAN17, TSPAN33, TSPAN7, TSPO, TSPYL1, TSPYL5, TSSC4, TST, TTC14, TTC17, TTC19, TTC38, TTC7B, TTR, TUBA1A, TUBA1B, TUBA1C, TUBA4A, TUBB, TUBB2A, TUBB3, TUBB4A, TUBB4B, TUG1, TUSC3, TUT7, TXLNA, TXN, TXNIP, TXNL1, TXNRD2, UBA1, UBA7, UBALD1, UBE2E2, UBE2N, UBE2T, UBE2W, UBLCP1, UBQLN1, UBQLN2, UBXN2A, UCHL1, UCHL5, UIMC1, UPF3A, UQCRC2, UQCRH, UQCRHL, URI1, USP11, USP49, USP5, VAMP2, VAMP3, VAMP5, VASH1, VASN, VAT1, VAT1L, VBP1, VCAN, VEZF1, VGF, VGLL4, VIP, VKORC1L1, VMA22, VMP1, VPS29, VPS35, VPS37B, VPS4B, VRK2, VSIR, VSNL1, VSTM2L, VTA1, VWA5B2, VXN, WAS, WASF1, WASHC1, WASL, WBP4, WDR37, WDR47, WDR54, WDR6, WDR7, WDR83OS, WFS1, WHAMM, WIF1, WSCD1, WWC1, WWC3, XAF1, XK, XKR4, XPNPEP2, YAP1, YARS2, YBX1, YEATS4, YES1, YJEFN3, YJU2, YPEL5, YTHDF2, YWHAB, YWHAE, YWHAG, YWHAH, YWHAZ, ZBED1, ZBED11, ZBED8L, ZBTB42, ZBTB43, ZBTB46, ZBTB48, ZC3H12C, ZC3H3, ZCCHC12, ZCCHC24, ZCWPW1, ZDHHC1, ZDHHC17, ZDHHC23, ZDHHC8, ZFAND1, ZFP14, ZFP36, ZFP36L1, ZGRF1, ZHX2, ZHX3, ZIC2, ZMYM4, ZMYND15, ZNF148, ZNF175, ZNF184, ZNF219, ZNF223, ZNF25, ZNF296, ZNF385B, ZNF395, ZNF397, ZNF462, ZNF467, ZNF511, ZNF512B, ZNF514, ZNF526, ZNF557, ZNF577, ZNF621, ZNF641, ZNF652, ZNF672, ZNF773, ZNF783, ZNF786, ZNF787, ZNF827, ZNF860, ZRANB1, ZRSR2, ZSWIM7, ZSWIM8, ZYG11B

Column: mmc9.xlsx-Sheet1-Unnamed_12
Genes (15): AP2A1, AP2M1, AP2S1, ATP6V1B2, ATP6V1D, ATP6V1E1, ATP6V1G2, CLTB, DNM3, NSF, SLC6A12, STX1A, STXBP1, SYT1, VAMP2
